Paper: PMC4913704
Source: Rummagene, which extracts columns of genes from supplementary tables. Genes are given as human symbols even where the study used another organism, and not in the table's order.

Column: jcdd-03-00013.nxml--Gene
Caption: as the situation in which single mutations cause rare, familial CHD. As described in **Table 1**  List of human congenital heart diseases (CHD) genes and their zebrafish orthologuesTranscription FactorsGATA4/5/6NKX2.5TBX5HAND2Cell Signaling and Growth FactorsNOTCH1SMAD6FLK1SEMA3Cardiomyocyte FunctionMYH6ACTCTITINKCNH2
Genes (9): ACTC1, HAND2, KCNH2, KDR, MYH6, NKX2-5, NOTCH1, SMAD6, TBX5
